Source: Rummagene, which extracts columns of genes from supplementary tables. Genes are given as human symbols even where the study used another organism, and not in the table's order.

Genes (23): E2F7, PHLDA1, BBS10, ZDHHC17, CAPS2, BMP7, KCNC2, BGLAP, CSRP2, ATXN7L3B, KRR1, NAP1L1, PAWR, BMP2, SYT1, ACTB, GDF2, LGR5, BMP4, GAPDH, BMP6, NAV3, OSBPL8
Column: STEM-37-270-s006.docx-0-Gene
Caption: expression in control samples. Primers for each gene are listed in Supporting Information Table **S2**  Supplemental Table S2. Primers used for qRT‐PCR  Click here for additional data file

Paper: PMC7379496
